Paper: PMC6052342
Gene lists read by software from the paper's tables and supplementary files (Rummagene). Names were converted to human gene symbols, whatever the organism studied; row order is not kept.

Column: fphys-09-00854.nxml--Gene_symbol
Caption: Table **2**  mRNA expression of AQP isoforms in mice and humanAQP0AQP1AQP2AQP3AQP4AQP5AQP6AQP7AQP8AQP9AQP10AQP11AQP12
Genes (13): AQP1 AQP5 AQP8 AQP12B AQP3 AQP10 AQP12A AQP7 AQP11 AQP6 AQP4 AQP9 AQP2

Column: fphys-09-00854.nxml--Known_isoforms
Caption: Table **2**  mRNA expression of AQP isoforms in mice and humanAQP0AQP1AQP2AQP3AQP4AQP5AQP6AQP7AQP8AQP9AQP10AQP11AQP12
Genes (13): AQP5 AQP10 AQP3 AQP4 AQP2 AQP6 AQP11 AQP1 MIP AQP12A AQP9 AQP8 AQP7
